Paper: PMC12872458
Gene lists read by software from the paper's tables and supplementary files (Rummagene). Names were converted to human gene symbols, whatever the organism studied; row order is not kept.

Column: 41586_2025_9960_MOESM1_ESM.xlsx-Fe-S_assembly_genes-Representative_Gene_Name
Genes (20): ABCB7, BOLA1, BOLA3, CIAO1, CIAO2A, CIAO2B, CIAO3, CIAPIN1, GLRX5, HSCB, HSPA9, IBA57, ISCA1, ISCA2, LYRM4, MMS19, NDOR1, NFS1, NFU1, NUBP1
